Source: Rummagene, which extracts columns of genes from supplementary tables. Genes are given as human symbols even where the study used another organism, and not in the table's order.

Genes (37): AKT1, AKT2, AKT3, BRCA1, BRCA2, CBL, CDH1, CDKN1B, CDKN2A, DDR2, EGFR, ERBB2, ERBB4, ESR1, FGFR1, FOXO3, GATA3, IGF1R, MAP2K4, MYB, NCOA3, NOTCH1, NOTCH3, NTRK1, NTRK3, PIK3CA, PREX2, PTEN, RB1, RET, RHOA, SMAD4, STK11, TGFBR2, TP53, ZFHX3, ZNF217
Column: 12920_2021_974_MOESM4_ESM.xls-Table_S6-EARN_an_ensemble_machine_learning_algorithm_to_predict_driver_genes_in_metastatic_breast_cancer

Genes (73): ABCC5, ABCG2, ACE, ACTN4, ADORA2B, ALCAM, AQP5, ATF3, BCAR1, BMP4, CCDC88A, CCR7, CD276, CSNK1A1, CYLD, DLC1, DLEC1, DOCK1, EFEMP1, EYA2, F2R, FERMT1, FLT4, FOXM1, HIF1A, HPSE, HTT, IL19, IL33R, ILK, INPPL1, IRS2, ITGA6, ITGAV, ITGB1, ITGB4, KDR, KLF4, KRT5, LOX, MAP3K11, MAPK1, MKI67, MME, MMP14, MMP8, NET1, NRP2, OGG1, OGT, PAK4, PER1, PGR, PIK3CG, PITPNM1, PTAFR, PTPN3, RADIL, ROBO1, SELE, SETD1A, SRC, STAT1, STAT5A, STAT5B, TGM2, TNN, TOP2A, TRIP10, TSC2, TYK2, UTRN, XRCC5
Column: 12920_2021_974_MOESM9_ESM.xls-Table_S42-EARN_an_ensemble_machine_learning_algorithm_to_predict_driver_genes_in_metastatic_breast_cancer
Caption: 73 genes have been also cited in 108 studies of HCMDB [see Additional file **9**]  Additional file 9: Table S42. The list of driver genes of EARN for MBCA that have been cited in 108 studies of HCMDB. Table S43. The list of novel genes predicted by EARN50 for MBCA. Table S44. The comparison of top 50 predictions of EARN and four software tools for BRCA. Table S45. The comparison among the performance of classifier pairs based on K-fold cross-validated paired t-test

Genes (33): APOBEC3C, BCAS1, C6orf89, CXCR3, EFCAB3, EIF3I, ERGIC3, FAM47A, GALNTL5, GOLT1A, GRAMD1B, GRHL2, GRK1, IFI44, IL11RA, ILF2, MFSD11, MOAP1, MRPL20, MYCT1, NPY1R, NUP88, OR14I1, OR4D10, OTOP2, POGZ, PTMS, RPL41, TBX19, TMEM167A, TPI1, TRA2B, WSCD2
Column: 12920_2021_974_MOESM9_ESM.xls-Table_S44-Unnamed_1

Genes (40): APH1A, C1orf198, CCDC74B, CD244, CD248, CNPY2, COIL, DFFA, FRMD6, GDAP1, GIMAP4, GRM4, IQGAP1, IRF9, ISG20, KRT18, LAGE3, LRATD1, MAB21L1, MFAP5, MS4A4A, OR52K1, P2RY4, PALS1, PCCA, PRB1, PSMB11, RARS2, RBM11, RHOBTB3, RNF4, SLC17A9, SPATA6, STK4, SYT6, TAPBP, TCEAL2, TRIM50, TSPAN17, ZNF358
Column: 12920_2021_974_MOESM9_ESM.xls-Table_S44-Unnamed_2

Genes (32): ADAM12, ADHFE1, ARHGAP31, ATP8B4, DNAH8, DSP, EZHIP, FBXL13, FLRT3, GBGT1, HIVEP3, IRF9, KCNQ5, KPNA7, LRBA, MAP1A, METTL4, MMP14, MTCL2, MYH10, MYO10, OPRM1, PPP1R36, PRDM10, PTPRF, RAB39B, RGSL1, SYNGR4, TUB, XKR4, ZNF443, ZNF500
Column: 12920_2021_974_MOESM9_ESM.xls-Table_S44-Unnamed_3

Genes (32): APOBEC3C, ARID3A, BCAS1, CALM1, CBFA2T2, CDC40, ERGIC3, FCER1G, GRHL2, ICAM1, ITGA6, ITGB3, ITGB4, LCP2, MAPK8, MAPK9, MS4A2, MYCT1, NUP88, PJA2, POGZ, POU2F1, PTMS, RASSF2, SNRPF, SP1, TBX19, TLE2, TMEM167A, UBE2D3, USF2, YBX1
Column: 12920_2021_974_MOESM9_ESM.xls-Table_S44-Unnamed_4

Genes (18): APEX1, CDH1, GPD1L, KANK4, KCNAB3, KIF14, LILRA4, MRPS2, NCOR1, PIAS3, SELE, SERPINE2, SLC25A32, SPTB, STAG1, TBX3, TP53, ZNF546
Column: 12920_2021_974_MOESM6_ESM.xls-Table_S16-EARN_an_ensemble_machine_learning_algorithm_to_predict_driver_genes_in_metastatic_breast_cancer
Caption: genes (p value ≤ 0.05) extracted by these tools for MBCA in Additional file **6**  Additional file 6: Table S13–S26. The list of mutated genes extracted by software tools for BRCA and MBCA, and comparison among these genes (p value ≤ 0.05) for MBCA

Genes (23): AMIGO2, ARL6, ATF5, BATF, BLNK, C16orf86, CDKN2A, CYTL1, ESR1, FLYWCH2, FUZ, GCM2, IQCF5, KRAS, MAPK1, MME, MTO1, NRBP1, OR4X2, OR7A10, THAP3, TOMM20, TTC29
Column: 12920_2021_974_MOESM6_ESM.xls-Table_S17-EARN_an_ensemble_machine_learning_algorithm_to_predict_driver_genes_in_metastatic_breast_cancer

Genes (17): BZW2, CALCR, CPSF3, CYP4B1, DOC2A, FFAR3, GH1, HTR3A, KLK4, OR5M3, PDLIM5, SCCPDH, STOML3, TMBIM1, WNT6, YIF1B, ZNF99
Column: 12920_2021_974_MOESM6_ESM.xls-Table_S18-EARN_an_ensemble_machine_learning_algorithm_to_predict_driver_genes_in_metastatic_breast_cancer

Genes (8): AR, BRCA1, PLD1, PTPRJ, RALGDS, SDHA, SPTAN1, STAT5B
Column: 12920_2021_974_MOESM6_ESM.xls-Table_S20-EARN_an_ensemble_machine_learning_algorithm_to_predict_driver_genes_in_metastatic_breast_cancer

Genes (256): ABAT, ABHD15, ABI1, ADAM19, AKT1, ALPP, ARHGAP6, ARID1A, ARMC8, ATG4C, ATP1A2, ATP8B4, B3GNT6, BCL3, BMP2, BMP3, CACNA1E, CAPN12, CARTPT, CBFB, CCDC82, CD1B, CD1E, CD3E, CD99L2, CDA, CDC40, CDKN1B, CDYL, CEACAM18, CHI3L1, CHIC2, CIMIP6, CLXN, CMTM7, CNKSR2, COL6A1, COLEC10, COX7C, CRIP3, CRYBA4, CRYGN, CSMD1, CSNK1D, CTH, CYP3A4, CYRIB, DAP, DERL2, DMD, DNAI2, DNAJC24, DOK5, DPM3, DRC11, DRC8, DRG2, DSCC1, E2F4, EFNA5, EGFR, EHF, ENKUR, ENTPD5, EPS8L2, ESF1, F2RL1, FABP1, FBXO4, FCRLA, FGD3, FMN2, FOXA1, FSD1, GABRA5, GATA3, GGCT, GHRHR, GIP, GLT6D1, GPR119, GPS2, H1-4, H2AC20, H3C2, H3C6, H3C8, HBM, HCRT, HMMR, HSP90AB1, HSPB8, IGFBP4, ING3, IRF2, ITCH, ITGA2B, JMJD8, KATNIP, KCNU1, KCTD2, KCTD9, KDM6B, KLF4, KNG1, KRCC1, KRTAP4-2, LCN12, LGALS2, LMOD1, LRRC24, LSM10, LZTR1, MAP1A, MAP2K4, MAP3K1, MAP4K3, MAPK8IP1, MBNL3, MCEE, MMP8, MOCS3, MPHOSPH8, MPI, MRPL21, MS4A13, MSH4, MYL10, MYL5, MYO5A, NAGK, NDUFS4, NFIC, NFKBIZ, NKX2-8, NME1-NME2, NOS3, NRARP, OR10K1, OR10T2, OR13C3, OR4A15, PALB2, PARK7, PAX9, PCDH15, PCDHGB2, PDCD5, PDE1A, PDGFD, PDSS1, PEX10, PHF11, PIGH, PIK3R1, PIP5K1B, PITX3, PLCG1, PLEKHG7, PLEKHH2, PLEKHH3, PLP2, PLTP, PLXNB2, POF1B, PPM1H, PPP3R1, PREX2, PRKG1, PRPF38A, PRRG4, PRSS16, PTEN, PTHLH, PTPN3, PWWP2B, RASL10A, RB1, RBBP7, RBM18, REN, RETN, RGS2, RHBDF2, RHPN2, RLIM, RPL18, RRAS2, RUNX1, RUVBL1, SAMSN1, SERP2, SERPINC1, SIRT4, SKAP1, SLC18A1, SLC22A2, SLC24A1, SLC35F5, SLC6A11, SLITRK2, SLU7, SMURF1, SNAP25, SNAPIN, SNCB, SNTG1, SNX1, SNX12, SNX16, SOD2, SPANXN5, SPP1, SPRY2, SRC, SREBF1, ST3GAL5, STARD5, SUPT3H, TAF7L, TBCCD1, TCF21, TFAP2A, THYN1, TMEM119, TMEM161B, TMEM176A, TMEM42, TMLHE, TMX2, TNNC2, TOMM20L, TRIT1, TRMT5, TXNDC17, UBL3, UNC13D, USP11, VAX1, VPS25, VRK2, WAS, WFDC8, WNT2, XBP1, YIPF4, ZBTB48, ZDHHC5, ZFP36L1, ZNF207, ZNF219, ZNF268, ZNF579, ZNF592, ZNF804A, ZNF853
Column: 12920_2021_974_MOESM6_ESM.xls-Table_S22-EARN_an_ensemble_machine_learning_algorithm_to_predict_driver_genes_in_metastatic_breast_cancer

Genes (191): ABCA4, ABCC6, ACACB, ACAD11, ACAN, ACOX1, ACTB, ACTN2, ACVR1B, ADAM11, ADCY1, AGTPBP1, ALG2, AMDHD1, ANO4, APPBP2, APRT, AQP5, AQR, ARF1, ARHGAP35, ARL3, ATP6V0A4, AXIN2, BFAR, BRD8, C6, CACNB2, CBS, CCDC102A, CCKBR, CD180, CDH23, CDH6, CELSR2, CHD4, CHRNA2, CLCA4, CNGA2, CNOT1, CNOT6, COG1, COG2, COL1A1, COL1A2, COL3A1, COL4A3, COL6A2, COL6A6, COL9A2, COPA, COPB2, CRIM1, CRTAC1, CSMD3, CTRL, CYFIP2, DDI1, DDX50, DMBT1, DMRTA1, DNAH1, DNAH3, DNAH7, DNAH8, DNAI3, DNAI4, DST, EFCAB6, EIF5B, EPRS1, ERCC6, FAR2, FAT1, FAT3, FOXM1, GABRB3, GALNT12, GALNT14, GALT, GINS4, GOLGA4, GRIN1, HDAC10, HRC, HSF5, HSPA6, HSPG2, HTR1E, IFI16, KBTBD7, KCNC2, KCNV2, KDM1A, KRT23, KRT73, LILRB2, LONP1, MAB21L2, MAGEA10, MGRN1, MMP14, MON1B, MRI1, MYH11, MYH14, MYH6, MYH7B, MYLK, MYO3A, MYO7B, MYOM2, NBPF3, NOVA1, NUP160, NUP188, OBSCN, OGT, OR10Z1, OR2C3, OR2G3, OR4N4, OSBPL3, PARP14, PC, PCCB, PCDH18, PCDHA1, PCDHA10, PFAS, PFKL, PGM1, PITPNM1, PMPCA, PNPLA2, POLR1C, POSTN, PPP3CA, PRMT1, PRPF8, PSMB8, PTPRH, RABGAP1L, RENBP, RNF114, RPS6KA1, RREB1, SAMM50, SCN7A, SEMA5A, SF3B1, SHOX, SIRPG, SLC1A4, SLC25A3, SLC26A3, SLC4A10, SLC4A3, SLCO1B3, SMARCAD1, SPATA20, STAB1, STAT1, SULT2B1, SUPT16H, SUSD2, SVIL, SYPL1, TAF4B, TECTA, THBS2, TST, TTBK1, TTLL11, TUBE1, USP12, USP22, WDR35, WDR41, YWHAE, ZBTB16, ZBTB33, ZKSCAN1, ZNF135, ZNF208, ZNF275, ZNF318, ZNF646, ZNF765, ZNF808, ZNF835
Column: 12920_2021_974_MOESM6_ESM.xls-Table_S23-EARN_an_ensemble_machine_learning_algorithm_to_predict_driver_genes_in_metastatic_breast_cancer

Genes (129): ABCG2, ABHD1, ADH1A, ADORA2B, AGPAT1, ANKRD45, AOC3, APPL2, ARAP2, ARHGAP25, ARHGAP42, BAALC, BEGAIN, CAMKMT, CBY2, CCDC51, CHERP, CILP, CLEC9A, CLK1, COL14A1, COL16A1, COL25A1, CPT1B, CYP11B1, DCTN3, DDX31, DGKD, DGKQ, DHX29, DNAI1, DNAJC17, DNAJC3, DRD1, EFS, EIF2AK2, EPS8L1, EXOC6B, FAM20C, FBXL8, FOXJ1, GDF1, GDPD2, GDPD4, GPR153, GSTA4, GZMH, HDC, HEY1, HOMER1, HSPA13, IL19, INPP1, INVS, IQCB1, IWS1, JAKMIP2, KRT7, LAIR2, LGR6, LRIG1, MALT1, MAOA, MAPKBP1, MATCAP2, MRPL11, MRPL17, MS4A15, MTF2, MTMR4, NFXL1, NOMO1, NPTX2, OR10C1, OR1M1, OR4K13, OR52N2, PABIR1, PDCD1, PDCD6IP, PDE7A, PITPNM2, PLCG2, PLEKHG5, PSG4, PSKH1, PSKH2, PSMB10, PTAFR, QSOX1, RAB11FIP3, RAD17, RAD50, RAD51C, RARS2, RASGRP4, RGS7, RPH3A, SACK1G, SEMA3C, SERPINA6, SLC19A2, SLC35A1, SLC35F3, SLCO5A1, SNAPC2, SNIP1, SPDYE4, SPG7, SPRYD3, SRP54, TGFB2, TIGD5, TPSD1, TRAF7, TRIM10, UGDH, UNKL, VDAC1, WEE2, ZIC4, ZNF217, ZNF235, ZNF320, ZNF551, ZNF574, ZNF830, ZSCAN1, ZSCAN22
Column: 12920_2021_974_MOESM6_ESM.xls-Table_S24-EARN_an_ensemble_machine_learning_algorithm_to_predict_driver_genes_in_metastatic_breast_cancer

Genes (464): ADAM12, ADRA1B, AGAP2, AGTR1, AHNAK, AHR, AKAP13, ALDH4A1, ALDH6A1, ANP32A, ANXA1, APBB2, APC, APLP2, APOA1, APP, APPL1, ARHGAP1, ARHGEF1, ARHGEF11, ARHGEF12, ARID3A, ARRB1, ASF1B, ASS1, ATF3, ATP1A1, ATP1B1, ATP2B4, AXL, BAG1, BAG3, BCAR1, BCKDHA, BCKDHB, BCL2, BCL2L1, BMPR1B, BRF1, BTK, CALM1, CAPN1, CAPN2, CASP9, CAV1, CAV2, CBFA2T2, CBL, CBLB, CBLC, CCNA1, CCND1, CCND2, CCND3, CCNG1, CD19, CD2AP, CD44, CD59, CD79B, CDC6, CDC73, CDK5, CDK6, CEBPB, CHD1, CHEK1, CHMP6, CHRM3, CHUK, CIB1, CITED1, CMTM3, CNTNAP1, COL18A1, COL2A1, COL4A1, COL4A2, COL4A5, COL4A6, COPS5, CREB1, CREBBP, CREG1, CRKL, CSE1L, CSNK2A1, CSNK2B, CTNNB1, CTNND1, CTSS, CXXC1, CYC1, DAB1, DACH1, DAPP1, DBT, DDX5, DGKZ, DLD, DLG1, DLST, DNAJB2, DNAJC7, DNTTIP2, DSCAM, DUSP16, DUSP3, DVL1, DVL3, E4F1, ECSIT, EEF2, EGF, EGR1, EIF4EBP1, ELF4, ENAH, EP300, EPHA3, EPS8, ERBB2, ERF, ESR2, ETS2, EVL, F2, FADD, FBXO30, FECH, FES, FGR, FKBP1A, FLT1, FNTB, FOS, FOXO1, FOXO3, FOXO4, FRS2, FZD1, GAB1, GAB2, GAB3, GABRR1, GDI2, GDNF, GFRA1, GHRL, GINS1, GINS2, GIT1, GJA1, GLUD1, GNB1, GNG2, GRAP2, GRB10, GRB2, GRIN2A, GRIPAP1, GSK3B, GTF2I, GZMA, HADH, HDAC1, HDAC2, HDAC5, HIBADH, HIPK1, HMGB1, HSD17B10, HSP90AA1, HSPA1A, HSPA8, HSPB1, HUWE1, IDH3A, IDH3B, IDH3G, IFNAR2, IFNG, IGF1, IL10, IL2, IL23A, IL23R, IL2RA, IL2RB, IL2RG, IL4, IL5, IL6R, INS, IQGAP1, IRF1, ITGA4, ITGA6, ITGB3, ITGB4, ITK, ITPR1, JAK1, JAK3, JUN, JUNB, JUND, KCNB1, KDR, KHDRBS1, KIF1A, KLF6, KLK3, KPNA2, KPNB1, KRT8, LCK, LCP2, LIFR, LMNA, LMO4, LPAR2, LYN, MAP2K1, MAP2K7, MAP3K14, MAPK14, MAPK3, MAPK8, MAST2, MAX, MC4R, MDH2, MDM2, MDM4, MET, MKNK2, MNDA, MOCS2, MPG, MS4A2, MST1R, MSX1, MTA2, MVP, MYC, NAP1L1, NCK1, NCOA1, NCOA2, NCOA3, NCOA6, NCOR2, NDFIP2, NEB, NEFH, NFATC3, NFKB1, NFYA, NGF, NGFR, NMT1, NPHS1, NPPA, NR0B1, NR0B2, NR1H2, NR2F2, NR4A1, NRAS, NTRK3, NUCLEOLIN, NXF2, OCLN, OGDH, PAK1, PAK2, PAX2, PAX5, PBK, PCSK5, PDGFRB, PECAM1, PELP1, PGF, PGGT1B, PGR, PHB1, PHB2, PIAS1, PIAS2, PIAS4, PIK3CB, PIK3CG, PIK3R3, PISD, PITPNA, PKN2, PLCB1, PLCB2, PLD2, PLK3, POLR3A, POU2F1, POU2F2, PPARD, PPARGC1B, PPP1CA, PPP1R12A, PPP1R14A, PPP2R1B, PPP3CC, PRDM2, PRKACA, PRKCA, PRKCZ, PRKRA, PRMT2, PTK2, PTP4A1, PTPN1, PTPN11, PTPN2, PTPN6, PTPRE, PXN, RAB11FIP1, RAB3GAP2, RAD21, RAF1, RAG1, RANBP9, RAP1GDS1, RAPGEF3, RAPGEF4, RASD2, RASGRF1, RBBP4, REC8, RELA, RELN, RET, RGS16, RHEBL1, RHO, RHOB, RHOJ, RHPN1, RIMS1, RNF4, RPS6KB1, RTKN, RUNX1T1, RUNX3, RUVBL2, RXRA, S1PR4, SAFB, SAP18, SAP30, SCAMP1, SDC2, SDC3, SDHB, SDHC, SDHD, SET, SH2D3C, SH3BP1, SH3GL2, SH3KBP1, SHB, SHC1, SIN3A, SIN3B, SIRT1, SKI, SLC18A2, SLC9A2, SMAD2, SMAD3, SMARCA4, SMARCB1, SMARCD3, SMC3, SMO, SNAPC1, SNAPC3, SNCA, SOCS7, SOD1, SOS1, SOS2, SP1, SP3, SPI1, SPIB, SPTA1, STAT3, STAT5A, STK11, STK35, STK4, STRN, STUB1, STX11, STX2, STX3, STX4, SYK, SYN1, SYT1, SYT9, TBL1X, TBL1XR1, TBL3, TDG, TEC, TERT, TFDP1, TFF1, TGFBR1, TGIF1, THRA, THRB, TIAM1, TJP1, TLX1, TNFRSF25, TNFSF11, TNIP1, TOP2B, TOPORS, TRAP1, TRAT1, TRPC6, TRPV1, TRRAP, TSC2, TUB, TYRO3, UBB, UBE2A, UBE2I, UBE3A, UQCRC1, UQCRC2, UQCRFS1, UQCRH, UQCRQ, VAMP2, VASP, VAV1, VAV2, VAV3, VEGFA, VIL1, VLDLR, VTN, WT1, WWOX, XRCC6, ZBTB17, ZMYM2
Column: 12920_2021_974_MOESM6_ESM.xls-Table_S26-EARN_an_ensemble_machine_learning_algorithm_to_predict_driver_genes_in_metastatic_breast_cancer

Genes (21): ABAT, CPSF3, DOK5, DRC11, GAB3, GH1, GPD1L, HDAC3, KPNA2, MAP4K1, MRPL17, OR4X2, OR52N2, PIAS3, PRMT1, SELE, SLC1A4, SLC25A32, STAT1, WAS, YWHAE
Column: 12920_2021_974_MOESM8_ESM.xls-Table_S32-EARN_an_ensemble_machine_learning_algorithm_to_predict_driver_genes_in_metastatic_breast_cancer
Caption: driver genes predicted by methods are presented in the extra file [see Additional file **8**]  Additional file 8: Table S32–S41. The comparison of drivers predicted by all machine learning methods for MBCA

Genes (10): ARID1A, CBFB, KIF1A, LZTR1, MAP1A, MAPK8IP1, PCDHGB2, RLIM, TBX3, TMLHE
Column: 12920_2021_974_MOESM8_ESM.xls-Table_S33-EARN_an_ensemble_machine_learning_algorithm_to_predict_driver_genes_in_metastatic_breast_cancer

Genes (7): ACTB, BUB1B, GRIN1, PCCB, PTPRJ, TGFB2, UBQLN4
Column: 12920_2021_974_MOESM8_ESM.xls-Table_S35-EARN_an_ensemble_machine_learning_algorithm_to_predict_driver_genes_in_metastatic_breast_cancer

Genes (37): AMIGO2, AR, ARHGEF11, CACNA1E, CDYL, COL4A3, CYP3A4, CYTL1, DMD, EFNA5, FLYWCH2, FUZ, GPS2, H2AC20, H3C2, MME, MTO1, NOS3, PAX9, PIK3R1, PKN2, PLCB1, PLXNB2, RAPGEF3, RRAS2, RUNX1, SIN3A, SIRT4, SLC24A1, SPTA1, STAG1, TAF7L, TBL1XR1, TMEM119, WNT2, XBP1, ZNF804A
Column: 12920_2021_974_MOESM8_ESM.xls-Table_S36-EARN_an_ensemble_machine_learning_algorithm_to_predict_driver_genes_in_metastatic_breast_cancer

Genes (31): ABHD1, ARMC8, COG2, DRD1, FBXL8, FOXM1, GALNT14, GALT, GINS4, HSP90AB1, KANK4, KIF14, MAOA, MGRN1, MRPS11, NFIC, NRBP1, NRIP1, OAS2, PLAGL2, PLXNA2, PON3, POU6F2, RABGAP1L, RECQL5, SLC19A2, SLC25A3, SLC35A1, SNIP1, TOMM20, ZNF514
Column: 12920_2021_974_MOESM8_ESM.xls-Table_S37-EARN_an_ensemble_machine_learning_algorithm_to_predict_driver_genes_in_metastatic_breast_cancer

Genes (18): ARHGAP4, CLRN2, FSD1, GABRA5, HMMR, IGFBP4, JMJD6, LMOD1, OR4N2, OSBPL3, PIWIL1, POF1B, RD3, REN, SNAPC2, SPTB, TMEM161B, ZRSR2
Column: 12920_2021_974_MOESM8_ESM.xls-Table_S39-EARN_an_ensemble_machine_learning_algorithm_to_predict_driver_genes_in_metastatic_breast_cancer

Genes (25): ADH1A, APRT, BZW2, CALCR, CCDC51, CNOT6, COL1A2, CYP4B1, DNAI1, DOC2A, FFAR3, GALNT12, HSF5, HTR3A, KLK4, MAGEA10, OR5M3, PDCD6IP, SF3B1, STOML3, TMBIM1, YIF1B, ZBTB33, ZNF135, ZNF99
Column: 12920_2021_974_MOESM8_ESM.xls-Table_S40-EARN_an_ensemble_machine_learning_algorithm_to_predict_driver_genes_in_metastatic_breast_cancer

Genes (37): AP2B1, ATN1, ATP2B2, CCDC93, CDC73, CKAP5, CLCN2, DLG2, DOCK1, EIF5B, EYA1, FKBPL, GRIN2B, GTF3C1, ITGAV, ITGB1, ITPR1, LRP2, LZIC, MAP1B, MAP3K1, MAP3K5, MAPK8IP3, NUP133, PALB2, PGR, PITX3, PLCB3, PRDM2, PRPF8, PTPN3, R3HDM2, RASGRF1, SUPT6H, THYN1, TRIP10, TRPV4
Column: 12920_2021_974_MOESM8_ESM.xls-Table_S41-EARN_an_ensemble_machine_learning_algorithm_to_predict_driver_genes_in_metastatic_breast_cancer

Paper: PMC8105935 (part 2 of 2)
